Paper: PMC7363692
Gene lists read by software from the paper's tables and supplementary files (Rummagene). Names were converted to human gene symbols, whatever the organism studied; row order is not kept.

Column: mmc5.xlsx-4_TRIBE_Target_Summary_U2OS-MBS_24H_5
Caption: chromosome contacts over time provided higher editing signal of TRIBE (Figures 4E and S5C, **Table S4**)  Table S4. U2OS TRIBE Target Summary, Related to Figure 2Target lists for MCP-TRIBE in cells where the MS2 stem-loop construct was induced for 24 h (left) or 48 h (right) with doxycycline. Gene symbols are listed alongside the number of editing sites per transcript
Genes (211): APH1A SPG21 INTS1 MINK1 MTFP1 MICALL1 ATXN7L3 ACSL4 SDF2 TAPBP PLA2G15 NPIPB5 PLEC TAF8 EEF1D ELOA PPP1R16A SBF1 COQ10A DGKD CYBC1 EIF3B IPO13 NUMB BLZF1 DCAF5 NXF1 ATP1A1 LMF2 DFFA KIF23 ZFYVE27 CHD4 RAE1 RALY CHPF GNA11 PLEKHO2 ENTPD6 SLC2A4RG ZC3H18 CCDC88A TMEM214 USP24 EHD1 NLK PIGO PNPLA2 C8orf33 EIF2AK2 ENSA MCAM HMGA1 NFYC CLCN7 KRIT1 CKAP5 SMPD4 USO1 MKRN2 VPS39 MAP3K11 SNTA1 SNRNP40 CIC CPSF1 ALDOC FAM50A IL13RA1 VTI1A ELK1 DDX17 DCXR ALKBH8 ULK3 POLE3 GGA1 NOP2 OPTN NECTIN2 TMEM184B GET4 USP16 RPL4 ADGRB2 ACBD3 XRN2 PRKAB1 IL4I1 AIP COPS7A MTCH1 VCL FKBP8 FLNC SMTN POLR1H SRP14 PRRC2B PRRC2A FLNA CSGALNACT2 ZBTB7B SEC31A APOL2 TGFBRAP1 B4GALT5 ERCC6L DDX41 KDM5C CCDC22 SPTAN1 PLXNB2 FUS SAMD4A ZC3HC1 MAPK11 LSM5 POMGNT1 GTPBP1 CCS APOOL ITGA6 NUBP1 SLC71A2 PPM1F ACD ORAI1 NHSL3 CLASP1 ANAPC5 STAT2 WASHC3 ARHGEF17 HIP1R PTEN FDXR CRCP SGTA PLXNB1 TRIM44 SLC41A1 RB1 NT5DC1 NCOA3 RFNG TBCD DCTN5 CREBBP LARP1 NDUFAF3 PPP2R1B SUPT6H TMEM43 TMEM106C PCNX3 NCAPH RAD23B RELA PNKP TFRC SLC25A19 ANLN GOLGA3 ADORA1 UBXN11 B4GALT2 PCBP4 SMARCA4 TRMT61A POFUT2 NCOA6 ARHGAP1 ACTR1B DNAJC24 CIZ1 UBA6 KHDRBS1 EDEM1 SURF6 CRTC2 CENATAC TBC1D13 MRPL2 STX4 MMADHC NOL6 MRPL13 SLC35E4 SOS1 DVL3 BABAM1 OIP5 ARFGAP1 HDAC5 FLNB SCARA3 ZNF384 MAPKAPK3 DBNL NASP TBC1D9B TCF7L2 DDX23 IER2 LASP1 OXSR1 NUP62 USP11 MAZ TRO

Column: mmc5.xlsx-4_TRIBE_Target_Summary_U2OS-MBS_48H_5
Genes (237): ENAH UBXN2A COPS7B SUPT6H MFAP2 DHX8 GRB2 ZC3HAV1 VAMP3 TFRC SNAPC1 CLN6 LIMK2 TMEM248 RPP40 CUL3 SLC35A1 FKBP8 NECTIN2 CTTNBP2NL GSDMD COQ10A FOXN2 DNAJB6 NR1H2 CNPY3-GNMT GIGYF2 FOSL1 SLC25A19 SNX5 ZNF707 DUS3L TMEM127 PIGO CD320 MCFD2 SPTAN1 NRBP1 UBA6 POFUT2 USO1 CREBBP NMB SV2A MAP4K3 MAFF ITGB1 STK38 SEC24B C8orf33 USP11 SCAF8 SCRIB CEP76 TCF7L2 ZFYVE27 DBNL SLC25A39 WASHC3 SETD2 EPB41L2 BLZF1 CSDC2 CCDC22 SUMF2 MAFG ALDH9A1 EIF3B CYBC1 TMEM9B TMEM208 NIPSNAP3A FAM50A ARL2BP XRN2 USP16 NUP93 PRKD3 COG1 IFNAR1 IL13RA1 SUV39H2 PRRC2A SEC31A EXOC6B SOCS4 CPEB4 ELOA TMEM183A DDX17 TUFT1 VPS54 TBCD COA7 CNPY3 RNF6 EWSR1 TSC2 KDM5C LAS1L HCFC1R1 MRPL2 PDCD2 TMEM237 SRP14 DGAT1 FLNC NASP CBX6 HIRA SF3A1 MBNL1 SBF1 ARFGAP1 ORC3 EHBP1 SIRAL2 DHX34 MCAM AIP GRK2 STEEP1 ZBTB17 ARHGEF18 TMEM63B KIF23 DCUN1D2 CORO1B OPTN MRPL35 C15orf40 RPL4 SPINDOC LASP1 IL6ST BATF3 AK1 CYTH3 FLNA DDX23 NCOA6 YRDC SHB DFFA VCF1 PRMT3 HEATR6 HCFC1 RAB3B POLR1H MTFP1 PINK1 CLSTN1 ASAP1 CENATAC RMND5B DRG2 ARHGEF17 ENTR1 PSMC3IP NUBP1 NCLN C8orf88 PRKAB1 SUGP2 ASF1B CCS APH1A TRO FUS DDX41 WDR48 CCDC88A APPBP2 LARP1 SDF2 CANT1 SPG21 TMEM69 MAPK11 ARID5A MUS81 RAE1 TRUB1 FBXO17 TMEM43 MRPL45 AGAP2 CHD4 SWAP70 MARCHF6 LENG8 SMARCC2 HK1 CLPP RELA PRR11 AAK1 ZNF511 EIF3M LMF2 NPLOC4 TXNRD1 HNRNPAB NOL10 INSIG1 LMAN1 TSSC4 MEX3D DNAJA3 GATAD1 DNAJB2 CLINT1 ANO6 MXRA7 B4GALT2 PLEC SNRNP40 HAPSTR1 CCT3 COPB1 ANLN CKS1B TRAFD1 PHACTR4 MRPS35 PALS1 EFTUD2 ENPP4 UBXN11 MAP2K3 PPP1R12A SLC41A1 EHD1 EDEM1 RALY FOXP4
